Gene lists read by software from the paper's tables and supplementary files (Rummagene). Names were converted to human gene symbols, whatever the organism studied; row order is not kept.

Genes (10): CTSK, IRS2, PAK1, POLE4, RAF1, RELA, SMO, SP1, STMN3, TGFA
Column: oncotarget-07-31663.nxml--Gene_Symbol
Caption: after adjustment for age and sex, high expression of RelA (hazard ratio (HR) = **1**  Prognostic significance of putative miR-7-5p target gene expression on melanoma patient survival in TCGA melanoma cohortRELAIRS2POLE4PAK1STMN3SP1TGFARAF1CTSKSMO

Paper: PMC5077967
